Paper: PMC8212063
Gene lists read by software from the paper's tables and supplementary files (Rummagene). Names were converted to human gene symbols, whatever the organism studied; row order is not kept.

Column: Table_2.DOC-0-Gene
Caption: coefficient:0.628, CARS (co-expression coefficient:0.628), PHGDH (co-expression coefficient:0.628), PCK2 (co-expression coefficient:0.758) and PSAT1 (co-expression coefficient:0.628) (**Supplementary Table 2**)  Genes co-expressed with SHMT2 from the Oncomine database (Lee Celline 2)  Click here for additional data file
Genes (12): RBCK1, TRIB3, PSAT1, PCK2, PHGDH, SHMT2, YARS1, ATF4, SLC38A1, CARS1, EIF2S2, EPRS1
